Paper: PMC7938588
Source: Rummagene, which extracts columns of genes from supplementary tables. Genes are given as human symbols even where the study used another organism, and not in the table's order.

Column: 12935_2021_Article_1836.nxml--Effect
Caption: play critical roles in the cross-talk between MSCs, tumor microenvironment, and tumor cells (Table **1**)  Cytokines and mediators secreted from MSCs during cross-talk with tumor cells responsible for homing, growth, and stemness in tumor cellsHoming of MSC in tumorIFN-γIL-1βIL-6IL-8ChemokineMCP-1GRO-αGrowth factorPGFPDGFHGFMSC-mediated tumor growth (metastasis and proliferation)IL-10TNF-αCXCL1CXCL2CXCL3CXCL5CXCL6CXCL8CCL2CCL8CCL20TGFβ1MSC-mediated cancer cell stemnessCXCL7CCL5PGE2
Genes (15): CCL2, CCL20, CCL5, CCL8, CXCL1, CXCL2, CXCL3, CXCL5, CXCL6, CXCL8, HGF, IL10, IL6, PGF, PPBP
